Source: Rummagene, which extracts columns of genes from supplementary tables. Genes are given as human symbols even where the study used another organism, and not in the table's order.

Genes (28): CXCL8, IL10, IL11, IL13, IL16, IL17A, IL17B, IL17C, IL17D, IL17F, IL18, IL19, IL1A, IL1B, IL20, IL22, IL24, IL25, IL26, IL31, IL32, IL33, IL34, IL36A, IL36B, IL37, IL6, NLRP3
Column: DataSheet1.docx-0-Interleukins
Caption: Click here for additional data file

Paper: PMC10318361
